Paper: PMC10756545 (part 3 of 5)
Gene lists read by software from the paper's tables and supplementary files (Rummagene). Names were converted to human gene symbols, whatever the organism studied; row order is not kept.

Column: pone.0296454.s002.xlsx-6_TH_modules-TH5
Genes (349): ALDOC, MARCKSL1, KIF12, PNMA1, TMC4, NFATC2, ZDBF2, CCL25, UBE2U, EPDR1, PDGFA, SOX4, OMD, CTDSPL, S100A10, NAP1L1, SERPINA12, ANXA13, PRR15L, SCARA3, CCL28, ASAP1, BCAT1, IMPDH1, POU2AF3, CKB, USH1C, PCDH17, DUOXA2, TRPC1, TES, TMC5, SULT1C4, KCNK1, TTYH3, ZYX, NRBP2, ANKRD30BL, DNM1, GCNT3, FKBP9, TM4SF20, ERAP2, AFP, LPCAT1, SEMA3E, WEE1, MMP1, PLAG1, TMEM98, EEF1D, FER1L6, TFF1, PLEKHB1, NUAK1, IGF2, TEAD2, SLC6A19, CMTM3, PAGE5, DTNA, LIPH, VWCE, TMED3, GOLGA8A, MMP13, LMNA, FABP5, KDELR3, AGRN, ARHGEF2, CPLX2, DBN1, REN, EVC, PFKP, BCAM, OGN, EVC2, PYGB, PLA2G4C, FASN, PLVAP, SGPP2, MBOAT1, MGAT4A, WNK2, ARMCX3, SIPA1L2, NMRAL1, SCRN1, SNRPN, DMBT1, MFNG, KLF5, MMP9, CLVS2, XKR9, GNB5, PGC, GPX7, COL5A3, SMAD3, HILPDA, FGFR3, NIPAL2, CAV1, ODAM, NT5DC2, SPHK1, C12orf75, VNN2, PODXL, CHP2, TCEAL8, LAMA5, MPZL1, SCPEP1, MUC5B, DKK1, BAMBI, STC2, FKBP14, PAQR5, TRAF5, FOXN4, DBNDD1, SLC38A1, CAPN6, HSPB1, AHNAK, APBB1IP, S100A14, DLL4, VEPH1, PKM, MTHFD1L, VASP, ANXA2, SLFNL1, LIMCH1, NCK2, ZNF334, ITGAV, NPIPB15, CD34, ZNF141, PEG3, POF1B, FXYD2, AKR1C2, OCA2, SEMA6A, GCNT4, SLC4A7, HSPA1B, GLDC, UBE2Q2, MACC1, FRAS1, COL10A1, CDKN1C, ENPP3, GUCA2A, CLDN1, RPL7, GULP1, SLC44A3, TP53INP2, FBLIM1, FERMT1, BMF, MAPK13, STEAP2, TRNP1, FAHD2B, KCTD17, FAM135A, REG3A, RPL30, PLEKHH2, CYP17A1, SPINT1, ELF3, TMSB10, ARHGEF16, BLVRA, RPLP0, NCR3LG1, MATN3, MARCKS, NRG3, ODC1, ALDOA, PCSK5, ZNF426, CACNA1D, STK39, ENC1, SLFN13, BCAS1, LAMA4, PPARG, TMEM45B, MECOM, PLBD1, ODF2L, SLC23A1, AGR2, ZNF506, CBX6, SLC1A5, ANXA4, SPON2, NR1D1, IFT57, FBL, GALNT18, DDR1, CA12, SNAP25, UCHL1, CLSTN1, HK2, THSD7A, RPL22L1, TESC, HNF1B, METTL24, HORMAD2, DZIP1L, MROH9, BLMH, GGH, LDLRAD1, DAB2, ENPP5, SCD, LHFPL2, SAMD12, CLIC1, CRYBG3, FAM171A1, SPAG4, FZD6, LYPD6B, ZC2HC1A, SCN9A, CA9, HOXA13, SRC, LAMB3, CDS1, TM4SF1, PTP4A3, PARP6, ITGA2, VEGFA, STMN3, PLEC, DDC, ZC3HAV1L, ANPEP, GP2, CMYA5, PAG1, DGKH, CLIP2, DUOX2, RPL8, DLK1, EHF, ADAMTS5, FGD6, GLS, DMKN, EPCAM, ADAM9, CXCL5, ANKRD36C, SOBP, ALPK3, COXFA4L3, IL1RAP, SOX6, EFNA5, SOX9, ITM2C, MMP11, EGLN3, IFFO2, COL11A1, VEGFB, PDE9A, RGS5, RAP1GAP, C1orf116, ABCC1, GLDN, STC1, RAB11FIP1, NTS, SIM1, PAPPA2, FIGN, FOXA3, ANKRD36, SLC2A1, MAL2, CARD10, SPP1, MISP, PTH2R, STEAP1, SORT1, MLPH, BSG, DCDC2, ARHGAP18, HSPA1A, MROH2A, CERS6, TSPAN3, B3GNT3, GUCA2B, FAM3B, NBEA, PKDCC, MFSD6, KCNK5, XPNPEP2, WDR72, ZNF880, RASEF, VAT1L, ACSL4, TINAG, SMPX, FBXO31, SH3PXD2A, KRTCAP3, ZNF608, SLC9D1, ATP8B2, SLC12A2, KITLG, MVP, HS6ST2, NPM3

Column: pone.0296454.s002.xlsx-6_TH_modules-TH6
Genes (212): LGALS2, KCNE4, APLNR, AKAP12, SERPINH1, FBLN1, CLEC14A, LTBP1, ITGAM, KRT19, ITGA11, HSPA2, EHD2, SGCB, TRIB2, COL8A1, FNDC1, OLFM4, NOTCH3, SERPINE2, PTX3, PAPLN, RASA3, COL15A1, CHD3, THY1, LAMC2, TNFRSF21, PROCR, MTHFD2, SLC6A6, SPRY1, RARRES1, MMP14, PDGFC, SPOCK1, ADAMTS9, COL6A3, SLCO2A1, COL1A1, AFAP1, NDN, DOCK1, SLC25A24, COL4A2, SEL1L3, PLEKHG2, SFXN3, SPRED1, IFI16, ARHGEF17, CHST11, TIPE3, MUC1, ADAMDEC1, LIF, VCL, CTSE, COL3A1, PPP1R18, PTK7, SUSD2, SYT13, CDH11, JAG1, ITGB6, SFRP2, CNN2, FHL5, COL4A1, CTHRC1, CHRDL1, LDHB, COL16A1, ITPR3, GJA1, GSN, OLR1, ARRDC2, PTPRM, HIF1A, PIK3IP1, TIMP3, LOX, TNC, FRMD6, MAP1A, PXDN, SFRP4, IL1R1, GREM1, EDN1, MCAM, MYH10, GABRP, DES, RAB34, ANXA5, APP, COL12A1, TRIP10, OXCT1, FAP, PLAU, GPRC5A, GPX8, FLRT2, GNG11, HSPB8, COX7A1, SULF2, STMN2, APOD, HTRA1, SRPX2, CRYAB, SPINT2, CST1, GPC4, CEACAM6, POSTN, PDGFB, ITGA3, ITGB4, OLFML2B, NID2, VCAN, SH3BGRL, FIBIN, ESRP1, HSPG2, SLC44A4, PDPN, MFGE8, CD93, TGFB1, TWSG1, CALCRL, PDP1, CD248, SH3PXD2B, ISYNA1, TRPS1, HTRA3, ARID5B, TUSC3, HEYL, RGCC, SLC2A3, TNS1, VWF, CRIM1, RBMS2, FLNC, GXYLT2, SPARCL1, SCARA5, PDLIM3, MYADM, GPR34, PTPRS, ECSCR, S100A6, TMEM119, MAP1B, EDIL3, SESN3, RGS16, PDGFRB, TGFB2, LOXL2, FKBP10, PALLD, CCDC102B, DDR2, COMP, LTB, EDNRA, TMEM51, COL5A1, LIMA1, TCN1, COL1A2, CPXM1, DYNC2H1, LGALS1, S1PR1, MYO1D, AKT3, ITPKC, LAMB1, COL5A2, ARL14, MSN, GPR183, SULF1, TPM4, WWTR1, TSPAN15, AHNAK2, PMEPA1, YBX3, ACTG2, CDH6, SPARC, SH3YL1, TPM2, MEDAG, NES, CYP1B1, PRRX1, RRAS

Column: pone.0296454.s002.xlsx-7_PH_modules-PH1
Genes (150): TBX3, FBXO32, LAMA3, SLC38A11, ADRA2C, RHBG, FLVCR2, PYCR1, TMCO6, ZNRF3, ALDH3A2, CST1, MYBPH, FMO3, AMER1, NOTUM, SLC7A11, HRCT1, KLHL21, PAGE4, USP54, TMEM150C, GNG4, GRPR, ACSL6, C9orf152, TTC9, ACSS3, AKR1C1, CBR1, RNF43, STRIP1, C1QTNF3, SLC13A3, DIXDC1, POU5F1, SLC22A11, SLC30A2, TRIB2, HABP4, SULT4A1, RGSL1, UBXN10, RIPPLY1, SLC6A2, DAAM1, TSPAN5, AMACR, MID1, HEXA, INSIG2, FOXQ1, SNAI2, CBX6, DSP, FBXO31, CDK6, PHYHIPL, AKR1C2, DPP4, NFXL1, MLPH, CTNNA2, RHOBTB1, SLC5A6, LGR5, FAM3B, ARHGEF28, ARG2, DKK4, UGGT1, ZNF503, TKT, HHIPL2, ANKRD29, MAFG, ATP1A2, ALDH1A1, SPARCL1, FGF2, MAP3K8, VSTM4, HS6ST1, GLUL, FAM43A, NEDD9, CBX4, CD55, PARD3B, NPL, LRP4, NAGS, EXTL1, ODAM, CHAC1, LEF1, KCNU1, SH3BP4, SLC3A2, PRR5L, MYH7B, CLDN2, RASL10B, ITPR2, RBM24, CPLX2, DISP1, HTR1D, CNNM1, HSDL1, AXIN2, GCLC, SLC45A2, FAM169A, SH3GL3, MERTK, SP5, PARP6, REG3A, ABCC2, NEK3, CABYR, SLC7A6, DYNC1I1, ALDH3A1, FRMD3, TSPYL2, IQCH, BIK, TNFRSF19, PREB, NKD1, OSGIN1, EPHB2, USP35, FAM8A1, TGIF1, GCAT, APCDD1, ARIH1, POLR1A, RNF217, COL11A2, ABHD1, JMY, ASPSCR1, TOX3, PARVB, PROK1, BMP4

Column: pone.0296454.s002.xlsx-7_PH_modules-PH2
Genes (1851): PRAMEF4, LMNB1, HTRA1, TPM2, TDRP, ZNF605, PCGF3, ENPP4, ZCCHC9, TNFSF14, BEX1, PRRC2C, CAPN12, MSH6, CTHRC1, GINS1, PODXL2, DAP, OSGEPL1, SPINK1, SLC26A2, TMEM14C, ZNF600, DOCK1, CCDC14, NHSL3, CDKAL1, RFC4, MRAP2, NUPR1, FGF13, SLC10A5, ZNF761, SLC50A1, GUCY2C, ERMP1, CDS1, MKI67, MTHFD1L, ITPKA, TSPAN3, RGS16, LRRC58, NAA20, OPTN, NPEPPS, GLMN, CCNB2, CD34, PGD, TINAG, DNAJC13, AHNAK, PDIA3, KAT2A, FERMT1, TULP4, NPLOC4, LAMC1, LIN28B, ZBTB37, KALRN, SMAD3, KLHL27, RBP2, PYGB, CPA6, CEP250, COL24A1, GMNN, SLC25A40, RAD21, ITGA2, HMGN4, MCUR1, STRIP2, PAQR5, MICA, LIMK2, SLC9D1, CGN, C1orf198, ADM2, ZNF552, IGF2BP3, NSDHL, HIGD1C, GCNT3, HMGCR, TIAM2, FIGNL1, NEDD4, RGS7BP, KIF2C, RORC, RAP1GAP, ITGB3BP, CYP3A5, SNX10, CCT6A, TRIB3, PMFBP1, PRPS2, MMP14, SLC44A3, ANGEL2, RHOBTB3, SPTAN1, PFDN6, PGC, DHRS7, ZNF680, GREB1, KIF20A, UPB1, CHEK1, RBM3, SLC25A44, ZNF780A, SERPINA12, IGSF23, RPL17, GLDN, ZMAT1, SLC35F6, TAC4, CHKA, ZNF99, ZNF721, SLC16A9, MND1, RFX5, BAG2, INSIG1, CCNB1, SMYD2, MYH14, SMC3, RBBP4, PTK6, ESF1, SUMO2, TIPRL, MOSPD1, ANXA2, PIR, DDTL, HMGB2, RUFY3, LIMD1, GORAB, TRIO, TAF1A, ATIC, SSR1, SNCAIP, AP1M2, ZNF595, ESCO2, F5, PCOLCE2, ZNF782, POLA1, VBP1, NPM1, XTBD1, VSIG10, TESC, PAQR9, BCAP31, TK1, HSPA1A, SMC1B, SPON2, SVIL, CCDC88A, ZNF43, FBLIM1, FBXO17, TUBA1B, LONRF2, DHCR7, KCNJ3, DNAH1, CDCA7L, MID1IP1, XAF1, DBF4, HSPH1, EIF4G3, PABPC1L, MARCKS, HSF2, SFN, IFT25, MAGEB17, SLC17A4, HSPA5, SLC2A5, PTTG1, MYRIP, ZNF563, SMIM13, PRMT6, CARD18, SMO, JAG1, NUSAP1, PRR11, FSD1L, RAD54L, RRM2, OR52N1, KIF3B, TPX2, LPCAT2, EFNA4, PPM1L, SLC22A9, ZNF639, PADI1, PODXL, DDX60, FASN, TMEM209, IFT81, NUCKS1, TENM2, DNM1, HSPA1B, OR52E8, CROT, UGDH, HYOU1, ZNF728, VIL1, AMY2B, TUBB2A, OR52E4, SPINK14, FAT1, EPB41L1, CASR, COQ10A, SLCO1A2, NHLRC3, VMA21, NCAPG2, ZBTB20, SLC25A43, ZNF124, TAF6, SUSD4, PGRMC1, RBBP8, PABPC5, TUBG1, FLNC, FHOD3, TMEM65, SCG5, ZKSCAN1, KIF15, PSMD11, HSP90AB1, PDIA4, CNTNAP2, DGCR6, HNRNPU, UBE2U, SNRPC, HORMAD2, ZWINT, NPFFR2, ERAP2, UGT1A7, DIO1, FBXO44, VPS8, TRIP13, SPEN, CKAP2, LRRN3, PLOD3, ABHD4, MUC15, COLEC12, AFP, POC1A, SLC22A3, RRAGD, LIN7A, APBB3, FITM2, USP27X, GK5, MOCOS, NT5C3A, BLMH, CYP17A1, PNPLA3, TDRD10, ANKRD36C, MANF, MYO6, RTP3, PFDN4, MPV17L, GTSF1, COL4A1, CPD, PPIL1, TNFSF10, MDC1, CASK, SLC16A14, RIMOC1, NENF, LDLRAD1, ZNF266, CLGN, SLC12A2, PIK3C2B, PI4KB, TRIM31, SEMA4G, KLF5, SC5D, COL2A1, CCDC50, APPL1, SOWAHA, MAP1B, CRIP3, E2F7, UNC93A, SRGAP2, PTGFR, GSDMB, ASAP2, MELK, RB1CC1, RAB34, FGGY, GPR158, NME1, FAM111B, LAMB1, S100P, AURKA, DTYMK, SKP2, CNN3, MCTP1, ZNF253, STXBP4, FGFR4, PLXDC2, SUB1, USP31, PHIP, RNF17, GAGE2A, CRTAP, SLC20A1, BLTP3A, CEP55, PLS1, CTNNAL1, NRAS, DIAPH3, TIA1, NAPB, ZNF138, PEX6, PARP1, ECT2, TTLL4, TP53BP2, GBA1, CRLS1, G6PD, ZNF737, DCAF16, CDK5RAP2, NUP43, ST8SIA3, B3GNT5, MAP2K6, EPHB6, GPC5, MRPL24, SOAT2, ISM1, UBL4A, GLUD2, NPC1, SNX22, CEBPG, ALPK2, NFYA, SYPL1, ZNF704, SQLE, PRELID2, MAD2L1, CARD8, TACC1, POGK, SGCZ, BAIAP2L2, TGM3, TPD52, HEATR1, PLEKHF2, SSX2IP, FAHD2B, GLIPR1, TES, PAPPA2, BCAT2, ANKRD36, TMEM45B, CADPS2, CYP2R1, PSMB4, E2F8, PPP1R9A, ANXA9, AGAP6, NES, CHP2, SCD, SMG5, SREBF1, SPDL1, TAS2R46, RPRD2, SLX4IP, ERBB3, MYO18B, SMLR1, IARS2, SUZ12, NEURL1B, TRHDE, SLC22A15, SOX13, SESN3, MMP9, UBE2Q1, CENPW, MAPK6, PEG10, KIF20B, RFX7, ZNF676, MREG, SQSTM1, ATP2B4, TTC31, MUC20, NPNT, CYP2A13, ARPC5, BPTF, SNRPE, WWC1, TERT, BPIFB2, COA6, NR1D1, MCM6, SASS6, ERCC6L, SULT1C2, TNP1, LPL, SERPINE2, MKKS, SLC1A4, RCBTB1, NASP, CCNA2, SERINC2, FZD6, TOR1AIP2, DDIT3, MAGEA3, CADM1, WSB2, AGPAT5, CCNYL1, F2RL1, DCK, CAPN13, PARP12, AHCTF1, FOXM1, ANO5, FADS1, BTNL8, OCRL, ABHD3, C8orf33, CDCA5, PSMD14, CEP95, BRD8, CCL25, CECR2, OR2I1, BRPF3, RAVER2, STIP1, MTMR11, ROBO1, TPRG1, CEACAM1, PFN2, GPSM2, ARHGEF11, CNKSR2, TAGLN2, CCT3, ZNF91, TUBG2, ANKS1B, TUBB4B, KIF1B, LRP11, TUSC3, BROX, SLC27A3, ZNF652, FNBP1L, ZNF684, SLC12A1, LRRC2, TAS2R19, MSI2, CHTOP, RNF157, TP53I3, NEK4, TMEM232, CGREF1, TACC2, UBE2C, SPTSSA, PRAMEF10, LSS, RDH11, ITGA6, ODC1, PRKDC, TLK1, DQX1, TP53INP2, TMEM81, LRRCC1, ABCA5, KIF5B, ANKRD22, NELFE, FANCI, CS, ABCC5, ZNF544, DYRK3, KIF11, CENPE, CEP350, OR52E6, GPR88, VRK1, CDKN2B, MAGED1, EEPD1, TMEM63A, CD109, MMP11, APOOL, MAGEC2, MCM3, RBP7, ABCG1, SH3RF2, TMEM9, PKDCC, CAMK1D, HMGA1, ABCA4, IPO9, PTPRF, LYZ, PRKAA2, ACACA, PAGE5, ATP6V1C1, SLC16A7, NUP85, ZNF648, CYB561, PRLR, SATL1, LARP1, RNF213, STOX1, OIP5, CASP8AP2, SGK2, MMP12, ASAP3, MBOAT1, CPPED1, CTCFL, SMC2, IRS1, RAC3, LRRC1, UBE2Q2, PLVAP, NDC80, CCDC152, EVC, SMAD5, ENPP2, SUV39H2, SLC41A1, ST3GAL1, AURKB, AFF3, BEX2, RRP15, TRMT6, WFS1, PADI3, ORC6, ZNF300, FDFT1, USP2, DTX4, SLC1A3, CBX1, POLE2, XPR1, SCUBE1, ACSL4, SCGN, SFT2D2, CHGB, DESI2, IGHMBP2, PGM2, SHANK2, MRPL21, TDRKH, MYO7B, RCN2, DBNDD1, SPINK5, UHMK1, FRRS1, PDSS1, SESTD1, COXFA4L3, MCM2, TRIM2, PDK1, QRICH2, OGT, CHIC1, CLDN15, AHI1, XAGE5, GLA, TMED3, WDR19, ZNF718, ARMC1, STEAP1, CEP152, TIMM17A, TBC1D4, TP53INP1, COG2, ULBP2, STT3B, ADNP, ZNF682, NPM2, ZBTB33, ELOVL7, CCNE1, TTC39A, IMPA1, CCHCR1, ZNF623, FMR1, DSG2, DTNA, IRF6, FOXRED2, STMN1, TOMM40L, CAV2, NQO2, CCDC167, HOMER1, SLFNL1, ABL2, CCDC170, FLVCR1, CLTC, FZD5, PPP2R5A, SOCS7, TLE1, USP14, GALNT18, SMC6, CUTA, LAMP3, EHF, CDC27, FANCB, DHRS2, OTUD6B, ZNF83, BUB1, ZBTB38, PLAU, TBC1D16, SLC26A6, PON2, SREBF2, XKR9, CYP7A1, CKAP2L, HSPE1, GEN1, PRKCI, SCML2, CKMT2, HPS3, TBL1Y, SMG7, TAF9, TM4SF20, AQP8, GBP2, COL4A5, GOLM1, RAB11FIP1, ANAPC4, NRCAM, ZNF841, CNOT6, KRT20, EPS8L3, ULK4, VAT1L, AIDA, HJURP, CDHR3, PPP4R4, GLRX2, S100A10, MDM4, SPARC, GTF2I, FABP4, LNPEP, GPC3, MAGEA6, GPX7, BRI3BP, EFCAB13, SACS, JAZF1, PARPBP, IGF2BP2, RASEF, SPC25, FAM217B, CDC25A, IQGAP3, ADAM23, MPZL1, RAD51C, TTK, BPHL, SMPX, ARHGAP11A, RMI1, ACSM1, RCOR3, TUBA1C, ELOVL6, PDZK1, DLEU7, RAD51AP1, PIEZO2, PACSIN2, CENPQ, LYPLAL1, PFKFB2, EXO1, TRIM37, MAPK13, KNSTRN, GNAZ, TSPAN13, ATP8B2, DEPDC1, TAS2R31, DEPDC1B, CYB5R1, CRIPTO, BMI1, IGSF3, CLDN4, MCM7, GLS, SLC23A1, NUP205, ZNF789, CIT, FER1L6, TUG1, HTATIP2, KHDC1L, MAGED2, PCSK9, SEMA6C, STEAP2, DDAH1, CLSTN1, MUC13, CACYBP, AVIL, NPAS2, MUC5B, CLSPN, NUP155, COX7B2, ZNF260, HMGCS1, PHOSPHO2, CDH12, LIX1L, EZH2, RFC5, SYCP3, ATP9A, MLXIPL, ENHO, CCL28, DGKH, CENPH, FH, GXYLT2, POLQ, DIO2, KLHL5, MNS1, GMPS, ORC1, KIF2A, SEC14L3, SLC39A10, MSMO1, PDIA2, EID3, PRAME, HPRT1, NEK2, NUP37, EIF3E, LEFTY2, SLCO4C1, BLVRA, EFNA1, NAP1L1, PTGES3, PDZK1IP1, STC1, ELOVL5, SRGAP2C, DAP3, ACTR3C, MAGEA1, CDK12, TTC6, HTATSF1, C17orf58, SNAP25, MDK, ZNF708, DMTF1, ASAP1, SPP1, MAST2, NCAPH, CANX, NECAB3, ACAT2, SF3B4, NPR2, GYG2, TRIM33, APOC2, BARD1, CHAD, MAP2, PAPLN, NFYB, DCAF4L2, HKDC1, CA14, TEF, TMEM14A, PRODH, SPATS2, TRIM71, GPR137B, RBBP5, TIGD1, ENOPH1, CBX5, RAB3B, CTSA, DSEL, GSTM3, PALLD, BLTP2, NCMAP, SPAG5, PRPF3, PKM, CENPK, PPM1H, PTPRU, F13A1, GNAI1, GARNL3, LAPTM4B, TMEM170B, CBX3, CA9, HOXA13, HAUS1, TOR3A, TCEA3, KPNA4, SHCBP1, LPGAT1, RRM1, GSTA4, MPP7, INTS8, ZNF14, MROH9, E2F1, PRSS48, IRAK1, SENP5, ZSCAN31, CCDC93, ESPL1, ZNF468, AKR1C3, ZNF678, NSFL1C, SEC11C, ZNF254, KIAA0232, PPARG, PLEKHA6, BAMBI, SACK1H, AVL9, RBL1, HNF4A, QSER1, HELLS, FAM133A, UGT2B11, TRIM35, ARHGAP5, CD40, GRAMD1A, PI3, KIF18A, BMAL2, VEGFB, NDUFAF2, SCGB1D2, ZNF780B, TAS2R43, TLCD1, DONSON, VAT1, CYP4F22, ANKRD61, TWF1, CDC6, TKTL1, MTMR7, NREP, CYP21A2, CDCA8, DOCK5, GOLPH3L, TOB1, MTFR1, STK39, KLF13, COL15A1, HCN3, C12orf75, NIPAL2, SCMH1, ZNF165, DARS2, ZNF221, ASF1B, ZYX, POTEF, GTF2IRD1, STIL, CYP4F12, FGF21, NBPF12, ETV4, SNX27, ZNF611, KDM5B, CREG1, EIF5A2, KLB, KMT2E, PIK3CB, CAD, IL11RA, CLTCL1, CORO2A, TSPAN8, MPC2, COPG2, TMEM135, TCEA1, KPNA2, RALGPS2, ATAD2, GJA1, DUSP9, KIAA1958, LAMP2, RFC1, FGF19, SSR2, CENPL, NHERF1, CDC25B, ZNF726, SKIC3, ONECUT2, FKBP4, SCNN1A, TIMELESS, SPTLC3, GDPD4, FRY, HSPD1, CEP85, TCF19, GNPDA1, ZDHHC23, LAGE3, CPAP, CACHD1, FAM50A, APOA2, ERMARD, LBR, UBD, SLC12A7, KDELR3, FANCG, NABP1, TRIM21, ANLN, CXCL5, EID1, RBBP7, ATP1B3, JTB, SHISA4, CGA, LGALS8, TOP2A, SYT14, VASH2, TUFT1, RNASEH2A, TSC1, NUDCD1, CMTM4, RAP2A, TMCC1, ZBTB18, CLIP4, PTGFRN, AFAP1, LENG8, MAPKAPK2, ACSL3, CAPN2, TTC13, TNIK, BIRC5, PRSS3, ETAA1, NEIL3, UGT2B4, GALNT13, ITM2B, DAB2, PCNA, BUB1B, HSD17B3, NHSL1, SOX4, ACSF2, PSMD2, CTSH, TSEN15, SLC6A11, RNPC3, SLC26A3, OCLN, FGD6, PTEN, RHOU, APOL4, TMEM150B, STX16, NRSN2, GMFB, NT5E, PFKFB1, ASB9, PTK2, SERPINI1, HSPB1, MED13, MYCL, SLC29A2, CPE, CCDC117, BMP2, QPCT, CDCA7, STXBP6, SMYD3, SSR3, TFDP1, TAX1BP1, CCDC15, CLMN, MYO1A, IGF2, AGR2, FANCD2, GJA10, TMEM245, ZNF281, UBXN2B, TMEM106C, TRPM7, CKS1B, F11R, VPS45, POLR2K, SLC38A1, CALCRL, BRCA1, ZNF44, ME1, HOOK3, GHRHR, TIPE3, MARVELD2, DCDC2, SLC25A33, ADAMTS17, NEDD4L, BLZF1, DLG5, TMEM64, LGALS4, OSBPL3, R3HDM1, CSRP2, CCSAP, ALOX15B, NEB, IMMP2L, HIP1, PCDH20, GOLGA8A, ILF2, GJA5, ZNF669, PSMD4, SLC39A6, MPHOSPH9, NCOA3, VWCE, ABCC11, STARD4, SCN8A, TNFSF4, GON4L, FDCSP, KAT7, SLC51B, NEK7, NCOA2, CACNA1D, ACTG1, TCEAL8, DOCK7, ELOVL2, NOL3, VMP1, NBPF9, NVL, TRIM55, TCFL5, MAP4K4, COX6C, ZBTB41, GDAP1, EEF1A2, HAUS4, PSD3, NRBP2, CEP192, ESM1, PLCG1, WNK3, MYEOV, WIPI1, HMGB3, PCSK1, MID2, NUF2, CSPP1, TACC3, CHAF1A, ALCAM, UBR5, MORC4, MTNR1B, PIP5K1A, SOX9, GOLT1B, ELK4, LOXL4, MYO1D, BRIP1, RAI14, CKAP4, CLK2, DNAJC6, SLC12A8, MBNL3, TXN, MGAT4A, ASCC3, ATRNL1, ZNF518A, ABCC4, CENPA, OGN, PRIM1, RTP4, GAS2L3, TSPAN33, ENAH, CENPF, TRNP1, PSMD10, SIPA1L2, LPIN1, PALMD, FEN1, CDK1, ROCK2, ACTL6A, TXNRD1, ERICH2, UGT2A3, ACSS2, KMT2C, MSH2, RBM12B, NXT2, HHAT, TRIM38, WWTR1, HMGN2, DLAT, IFNK, ZNF331, SACK1G, VPS13B, ALS2CL, ADAR, IRF2BP2, MOB3B, NCSTN, TMCO1, MYBL2, CAMSAP2, BAIAP2L1, RRAGC, RPL39L, CMYA5, NSMCE2, RASGRF2, ADD3, COL26A1, MYO5C, SOBP, MRPS23, PSPH, RACGAP1, CREB3L2, KDM4A, SLC3A1, ZFP62, APOLD1, FOXN2, SLC39A1, FBXO45, PPT1, MAGEA12, FGFR3, DRC9, NBPF10, HMMR, COMMD8, PGBD5, C6orf62, SIGLEC15, TSHZ2, CSRP1, SORT1, DNMT3A, CCL20, NDUFC2, ACLY, PRKD1, PDXK, CSE1L, POLG2, DTL, MYRF, PYGO2, ZNF292, SNF8, KCTD6, TOPBP1, PABPC1, RPL22L1, VPS54, PTH2R, FN3K, GCK, MASTL, HSPA4, PRIM2, ZYG11A, NDST1, FUS, MCM8, SIAH2, SYPL2, OXCT1, AKR1B15, PAGE2B, SUGP2, MANEAL, NLGN4X, CBFA2T2, HK2, MSTO1, CCDC13, NFE2L1, GPR75, DMP1, KIAA1143, VWF, ENOSF1, BTG3, THEM6, C2CD4A, ZKSCAN3, SYNJ2, BCL2L10, REG1A, NDRG1, ASPH, LRIF1, ASPM, MCOLN3, MATN2, ARHGEF5, PBK, LMLN, ARL4A, ARFGEF2, DSN1, THEM5, ALPK3, TPCN2, SCARA3, DNAH11, TMPO, UQCRB, PI15, CTPS1, KIF23, MAL2, FASTKD1, EML6, CCDC34, TRIM24, NCAPD2, ARHGEF37, TRIM50, LRRC59, ATRN, NCAPG, WWP1, RNF187, ATOX1, INTS7, SKA2, CUL4B, CKAP5, COCH, LAMB3, KPNB1, GTPBP2, ATP6V0A1, NSD1, RND2, CDK18, LANCL1, NYNRIN, RPS6KA3, ZNF189, PDE4DIP, USP1, FAM111A, PBX3, IDH1, ZBED6, ASH1L, CAP2, UPK3A, ATXN2L, ANKRD50, ATP8B1, CSAG1, SCCPDH, HSD17B14, CAPG, THBS4, DNAJB11, LIG1, PSIP1, BCL9, UNC13B, ZFHX4, PRAMEF2, KCNB1, MYO19, SCTR, MTR, OMD, SCAMP3, EDIL3, ASB4, CTNND2, NEU1, GRB10, LRRC8D, PRKAB2, HLTF, CDC7, WDR27, KCNT2, SETDB1, UCK2, NDUFAF6, SRPK2, RAB11FIP4, WNT5A, NAP1L2, STXBP1, FMO4, GCLM, RASAL2, ZNF692, LPIN3, GINS2, FMO1, TREM2, FNIP1, TADA1, ENTPD5, XRCC2, TM4SF4, TYMS, FOCAD, SUCO, CDK5RAP3, IL6R, LRRC20, ZDHHC11B, FBXO27, TMEM38B, GALT, CHL1, RAB3C, GALNT1, ZNF367, IGF2BP1, PXMP4, TROAP, METTL18, OLFM2, SLBP, TMEM98, SKIL, ARRDC2, FLCN, OR5H6, EPB41, SLC44A5, CA12, SLC25A30, CDKN3, FAM20B, ZXDB, TAF1, CHEK2, FLAD1, DDX39B, COL5A3, SPATA25, SAE1, IDI1, RPS6KC1, DLGAP5, NBPF1, ACTA2, PNMA3, ZNF320, PUS7L, PRPSAP1, NUCB2, REN, SRGAP2B, TJP1, STAMBPL1, P4HA2, IL22RA1, KITLG, PLA2G4C, CTAG2, TAS2R13, GABRE, CLDN7, ZNF28, RGS5, ZMYM1, MCM10, ENO1, MTMR4, PDGFA, SGIP1, ZNF318, OR52N4, DNA2, SGCE, PAG1, MORC2, FTL, ZNF716, UBAP2L, PM20D2, SSX3, CNTNAP4, ALDH1A2, TPM1, CDC42BPA, FRAS1, TNR, PGBD1, ATP1A1, TRO, PLA2G1B, LRRC31, THEM4, PDC, SCAMP5, ZNF107, ZNF57, SETD5, CCNE2, SPC24, GOLGA8B, CDKN2C, DNAH14, FKBP5, TMEM92, EIF4EBP2, FCRLA, RFC3, IL17RB, WDHD1, ANO10, RNF2, C20orf96, UBQLN4, HAX1, PRKCA, ZNF808, XPO5, TFRC, OR10J5, GPAA1, GDA, ENPP5, CEACAM20, MYO5B, PDZD11, XK, NFRKB, NIN, FDPS, FADS2, TWSG1, SEC61G, DNMT1, GNPAT, BUB3, NR6A1, ANP32E, DKK1, SPICE1, IDO1, MLEC, LIPG, ISX, ZDHHC2, ANKEF1, ANKRD26, ENPP3, B4GALNT2, ILDR2, PCDHGA4, ATP2A2, FOXN4, SRPK1, XPO1, PCDHB13, ACBD6, HSPA13, GREB1L, KIFC1, MYH4, TULP3, TPR, NT5DC3, LCN2, CCNL2, PTPRH, FAM184A, MCAM, OR52N2, EPDR1, PRTFDC1, GREM1, USH1C, PPP1R2, TNFAIP3, GFPT1, SLC5A9, TRAM1L1, GCNT4, LRRC42, ZSWIM5, CKS2, GGH, THPO, SSX1, ARRDC3, CLIC1, BRCA2, SMC4, SERINC5, HSD17B7, NCOA6, CDC45, SLC29A1, SLC17A5, EPHX1, FRMPD1, SRP9, KLHL23, PIGC, FRK, MYO15B, MPZ, SLITRK3, NCKAP1, KIF4A, SLC30A10, ZNF587B, CNIH4, COL4A2, DROSHA, CHPT1, UBE2T, TEX11, IER3IP1, KLHL12, PEA15, CC2D2A, PRC1, SEZ6L2, TRPC1, CXCL13, GPAM, MOGAT3, U2SURP, ALDOC, UCHL5, SLC38A6, KCNMB3, COMMD10, TGFB2, RTN3, MAP3K13, XPOT, DSCC1, SPOCK1, PAGE2, TBCE, KIF14, SEZ6, PLOD2, RPSA2, TBL1XR1, PPFIA1, NUP133, ICA1, ANKRD52, THNSL2, ZNF711, SNX7, ZNF302, EDEM3, PLXNC1, MEP1A, TARBP1, DEFB132, XPNPEP2, DEK, SCML1, TAS2R30, POGZ, CDC25C, CLEC2D, ATP1B1, PPP2R1B, GLRB, HSP90AA1, CYCS, CDCA2, SCPEP1, WDR76, ALMS1, RASSF3, CETN2, MDM2, PLP2, ITGA5, SPESP1, TUBB, LRRC45, INTS3, PAGE1, CDC20, TMEM97, CHML, FAABTP, MCM4, NBPF15, ATAD5, PPP6R3, SACK1D, FIRRM, TOMM20, CENPI, AKR1B10, GATAD2B, EPPK1, UBE2S, CTTN, GSR, CHD1L, MET, TRIM16, UGT1A6, SKA3, MMD, SLC16A13, ATRX, PLCB1, ONECUT1, TM4SF5, TIGD2, KNTC1, PLEKHA5, SKA1, ITGAV, LYNX1, THOC2, GRPEL2, FNDC3B, MAGEC1, NQO1

Column: pone.0296454.s002.xlsx-7_PH_modules-PH3
Genes (262): SLC17A2, TRANK1, BHLHE40, KCNJ8, CPS1, ADH1B, LGALS3, PCK2, ACO1, SLC2A9, NCOA7, GLUD1, IP6K3, CTSC, PDLIM3, ARRB1, HEPACAM, EPB41L4B, CDH11, TIMP3, CCND1, NPC1L1, ECHDC3, SERPINA7, NECAB2, CNN2, ZNF385B, HP, ACADL, SYBU, PKLR, GPT2, LEPR, PXMP2, SMOC2, ARL4D, IGFBP2, NR1I2, DPYSL3, SLC25A25, TM6SF2, FAM151A, SCP2, SULF1, NR1I3, GNE, SLCO2B1, CTH, SEL1L3, PLBD1, ARHGAP36, GSTA1, IGFBP1, DDT, ICAM1, PON1, PYROXD2, ALAS1, MMP2, TSKU, SORD, PAH, COL6A3, ETNPPL, HPR, PTPRD, HEYL, ACSL5, STMN2, ABHD2, CD151, AKR1C4, SERPINE1, KCNAB2, F7, TMSB10, ABCG2, KHK, AASS, PIK3IP1, SLC1A2, MACROD1, GPR180, CYP2C19, ERRFI1, PLEK2, HMCN1, SIK1, ACSL1, CTSD, ABCA6, SPSB1, COL5A2, CYP27A1, ERBB2, COL12A1, CCDC80, KLF6, PPDPF, TTYH3, ABCA1, SLC25A15, FBLN1, EVA1A, FAM149A, FTCD, PTGR1, VCAN, NCK2, ADH6, INHBA, TNFRSF12A, SLC35C1, MARCKSL1, ARMCX3, SLC6A12, LY96, FBXO2, CYP4X1, IL32, ACOX2, BOK, CHCHD10, P4HA1, SLC22A10, FST, SARDH, ACADSB, PDE11A, CDO1, SLCO1B3, TYMP, AKT3, UGT3A1, RGCC, SPTBN2, TMPRSS6, ZFAND5, GCKR, EFEMP1, MMP15, ARAP2, DAO, KRT23, AOX1, HSPA4L, SLC23A2, MAMDC4, ELF3, KRT7, FETUB, PPARGC1A, UGT2B10, APOM, TUBE1, CYP8B1, PPP1R3G, SLC17A3, ABCA9, COL4A4, RBP5, PLSCR1, GLYCTK, GSTA2, COL5A1, UGT1A4, CCDC146, ADAMTS2, KLF10, FBN1, COL3A1, RANBP3L, HRG, IGFBP5, TAT, ELFN1, LSR, THBS2, RNASE1, LPIN2, NR4A2, KIAA0040, TMEM156, FLNA, CCDC68, ABCC9, DDR2, POSTN, MGP, SLC46A3, HLF, FAM20C, HSPG2, ALDH4A1, GPNMB, GATM, BTG2, SRPX2, GDF15, BAAT, MPPED1, ENPEP, MTTP, BAIAP2, LTBP2, SLC67A1, DPYS, ABCB11, CPN2, MTHFD1, RGS4, COL1A2, GFRA1, COL1A1, PDP1, CES3, SLC17A1, CYP2C18, NAT8, PDGFRB, C4BPA, CPB2, MAN1A1, MME, EPHX2, AR, LECT2, PDK4, ANXA13, EZR, ITGBL1, RND1, HGD, ANXA5, CDKN1A, FGF14, CYP1A1, DEPDC7, SULT2A1, TPM4, IRS2, SFRP4, CYP3A43, PLA2G2A, ABCA8, SEC14L2, CHST9, PSAT1, OSMR, SAT2, S100A13, ADH4, AQP9, SLC17A9, COL14A1, GNG12, ANTXR1, ADRB2, INF2, CMBL, SOD2, ADH1C

Column: pone.0296454.s002.xlsx-7_PH_modules-PH4
Genes (649): HCST, PMP22, PLD3, IGLL5, FCGRT, PROC, SLC25A47, FOLR2, HLA-DOA, SHC2, SPIC, MRPL12, HBA2, AXL, KLF2, BEX4, ADRA1B, RNF152, GIMAP7, VCAM1, CCL21, HLA-E, S100A8, FOS, IL7R, S100A12, LIPC, ENO3, HLA-DQA1, CYGB, DUSP2, PLAC8, ITM2C, MRO, SLC9A9, SVEP1, TFPI2, MST1, STAB1, IDO2, GDF2, ASL, SLAMF6, PTN, TMEM82, SKAP1, CDH19, GPR171, FPR1, FBLN5, UBE2L6, CRISPLD2, BCHE, HK3, CLEC10A, EGR1, TREH, CCL2, PCOLCE, IRF8, SIGLEC1, BASP1, C1orf162, IGFBP3, SAMD9L, EPSTI1, DUSP6, BDH2, ECM1, TSPO, CITED4, NTS, TNFRSF11B, HHIP, GADD45B, SHBG, SLC27A5, RAMP3, LCAT, HLA-DRB5, CD300A, RHOB, DPP7, C11orf96, CD81, ADH1A, PAMR1, MT1X, STAB2, RSPO3, AZGP1, AMOTL2, SELPLG, GCH1, SOCS2, DBH, GIMAP4, FCGR3A, CYP1A2, RGS2, CNTN3, CFD, HLA-DMB, GRAMD4, NHERF2, PZP, PBLD, MT1E, COL18A1, LAMC3, AHSG, ASS1, CD3D, CYP4A22, SRD5A1, AMDHD1, ASPG, SCN7A, CD74, CCL24, ALDH2, GEM, FBLN2, ITGB2, PIM2, CLEC1B, DMGDH, PTPRCAP, BMP10, GAMT, IKZF3, CD4, S100A11, MBNL2, JUNB, STX11, PEMT, KLRB1, CD38, SULT1A1, FGB, LRRC32, CPVL, INMT, CEBPD, EMILIN1, LILRA5, ADAMTS1, ATOH8, EGFL7, CORO1A, S100A4, GPT, MASP1, CD69, C4A, SLC2A3, CIMAP1B, DCN, INS-IGF2, CRHBP, ALDH6A1, GGT5, PPBP, CFP, ID4, PCBD1, GRHPR, PLTP, MMRN1, MFAP4, ALKBH7, FOXO1, MPEG1, AGXT2, AEBP1, NRG1, FGG, FHL1, CXCL12, STEAP4, FUOM, PTH1R, FNDC4, KBTBD11, SERPINB9, MYADM, MXRA8, CISH, CDC42EP1, C12orf57, ALOX5AP, FPR3, WDR72, C3AR1, SIGIRR, FMOD, TNFAIP2, SPI1, PLCXD3, ARID3C, MZT2B, CD2, LTBP1, CRIP2, CTSL, BBOX1, CPEB3, CD5L, ARL4C, RHOD, TLR2, IGFBP6, IGFALS, CYBB, GPM6A, TMEM220, TFF2, PFKFB3, CLEC3B, AQP1, CXCL14, PRELP, A2M, CD1D, AVPI1, MAN1C1, SYNPO2, PHGDH, ELN, KCTD12, ACSM3, FAM167B, SDC3, CCR1, STK17B, ACADVL, CSRNP1, VMO1, TMEM259, ST6GAL2, PDGFRA, ACADS, GLTPD2, BMPER, MT1G, LY6E, FSTL3, ENG, SFRP5, ASPDH, SLC13A5, CD3E, PDCD1LG2, NGFR, C9, ANGPTL6, EHD3, GSTZ1, ACAA1, MRC1, MT1F, APOA5, NNMT, FHL2, MARCO, SERTAD1, ACOT12, NKG7, PAIP2B, HSD17B2, CELF2, MAP1LC3A, SULT1A2, HMOX1, PCK1, TLR4, MT1H, CPN1, CITED2, HGFAC, JUN, BGN, C1QTNF1, GATA6, FCN2, GCGR, EDNRB, CYP2E1, CXCL6, CYP39A1, IL1RAP, CTSS, IL10RA, STOM, C8G, BCO2, LAPTM5, IFI16, CD52, PANK1, TSPAN12, S100A9, PHLDA1, ENDOD1, ESPN, PROS1, FCN3, CA2, MNDA, DCXR, PTGIS, LIFR, PEG3, PARP8, CSF1R, PLEK, QSOX1, FGL2, GBP4, TIMP2, ISG15, FGA, ZFP36, CYBRD1, CCL5, ITGAD, RIPK4, OAF, SLAMF7, LDHB, KYNU, FCN1, HLA-DRA, PDE4B, GPR65, LRRC25, THBD, ISOC2, FABP1, FREM2, HPD, EPHA2, SAMSN1, APCS, CCL19, RNF125, DPM3, PRF1, F3, MXRA5, RCL1, MAT1A, CNDP1, EMC10, PEX11G, ALLC, CXCR4, BHMT, HLA-DRB1, PTPRC, GPD1, ZDBF2, PRNP, GIMAP6, GPR174, FMO2, GZMA, CD14, TACSTD2, CEBPB, GZMK, FSTL1, TRIM22, CXCL1, TIMP1, PCDH9, SH2D1A, IL33, PROZ, AGPAT2, TSPAN7, CHPF, BCL2A1, GOT1, MRPL54, TIMD4, ID2, SGK1, CST3, RBMS3, PPP1R15A, CST7, HLA-DMA, OGDHL, CYBA, TYROBP, ARHGDIB, RDH5, FCGR3B, RND3, BAD, MMP19, OAS2, AGTR1, DUSP1, EMB, ETFDH, MBL2, FCER1G, MRC2, HLA-DQB1, SCAND1, ITLN1, ISLR, PTGS2, COMT, HBA1, AKR7A3, FOSB, SLC19A3, SRGN, HBB, MT-ND3, FAM180A, MS4A7, TNXB, FAS, NPY1R, SRPX, THBS1, CYP26A1, CCDC3, SLC38A2, GADD45G, GBP1, EBI3, MYL9, AKAP12, S100A6, MS4A4A, ABRACL, POLR2L, NR4A1, MT1A, APOE, LBH, JUND, TNFRSF1B, CXCL9, UROC1, SLC39A5, CLEC4G, COLEC11, LGSN, NFIL3, CHST4, CDHR2, ITGA9, RASD1, NDUFB7, RDH16, F2R, EPHA3, LILRB5, CYTIP, TMSB4X, ASGR1, ADAMTSL2, ANKRD30BL, CD163, SH3BGRL, OLFML3, CTSW, LTBP4, CCL3, HPN, MPC1, VSIG4, NTN4, REEP6, AQP3, HLA-C, CYFIP2, GSPT2, RBP4, AIF1, IFITM1, PTGDS, C7, IL33R, EMP3, VIPR1, TMEM45A, PKHD1, LAMA2, ALB, HCLS1, KCNN2, AADAT, DNASE1L3, COL6A2, HLA-DPB1, APOF, AOAH, C1QB, MS4A6A, TMEM47, LCP1, HOGA1, MYC, PIM3, TRPV4, GZMH, TMEM204, C1QC, GABARAPL1, CLEC4M, C1QA, TAGLN, GPX1, CYP2B6, CFTR, SOCS3, IGFBP7, MT2A, HGF, EMP1, THEMIS2, MASP2, ANGPTL4, DVL1, PSMB9, RABAC1, GMFG, OIT3, DHODH, RNASE6, LGALS1, CXCL2, MRPL41, NDRG2, IFITM2, HLA-DPA1, LAMB2, VNN1, ANK3, COX7A1, CD53, LRCOL1, HES1, LYVE1, CCBE1, KCND3, PODN, GAS1, VWA1, ASGR2, GGT1, IER3, CD8A, NR4A3, LUM, MRPL34, ANXA10, GSTP1, P2RY13, CCL4, ANXA1, FBXW5, TRIB1, LDHD, SFRP1, SRD5A2, NAT2, MYO10, MOGAT2, CETP, TGFB3, FOLH1, PRODH2, DUSP5, GBP5, PNRC1, LST1, RAB20, SELP, ID3, GCHFR, STEAP3, APOA1, FCGR2B, CYP2C9, CLDN3, SERPINA1, DPT, CFI, COL6A1, TPT1, SULF2, IL2RG, DTX1, LAP3, KRT8, CD48, IL18R1, KRT19, COLEC10, CXCL16, CLEC11A, RGS1, TEK, ASPA, APLNR, TTC36, FCER1A, IL13RA2, SELL, VKORC1, TGM2, BMP5, TC2N, CASP4, ACAA2, IFI44L, NEU4, SERPINF2, PRCP, ADM, NR2F1, HAMP, YBX3, SOX6, ADAMTS13, IL18, MT1M, KLF4, GCDH, ASPN, CD79A, DGCR6L, EXOC3L4, MZB1, ID1, FAM163B, IER2, CCL18, PTPRS, SPATA18

Column: pone.0296454.s002.xlsx-7_PH_modules-PH5
Genes (208): APOH, TENM1, ACSM5, GRAMD1C, HAAO, ETS2, SAA1, UGT2B7, MFAP3L, HSD17B13, LEAP2, PIM1, SERPING1, CYP3A4, SAA2-SAA4, SLC27A2, TGFBR3, MCL1, CYP2A6, HPGD, FOXA3, AGXT, TMEM100, SAMD5, GREM2, C8A, ARG1, ORM2, SDS, IL1RN, OAT, PLSCR4, FILIP1L, HAO2, IL15RA, CFH, C3, ATF3, DDB2, SLC10A1, THRSP, HPX, SERPINA10, F9, CHRD, F2, SPATA6L, CFHR3, PGLYRP2, ESR1, FAM229B, PLIN1, C5, IGF1, TBX15, LGALS3BP, ZG16, LBP, TMEM176B, CRP, ITIH2, CCDC71L, CPED1, SLC28A1, LPA, CHST7, ABLIM3, ZC3H12A, GLYAT, SERPINB8, KMO, PLGLB2, PRG4, C4B, SLC38A4, NFKBIZ, MAFF, SLC1A5, ACP5, APOC3, FGL1, VSIG2, RELN, SLC16A2, PLIN2, SAA4, CYP4A11, IYD, DEFB1, CD44, CAT, GHR, SLC22A1, LRG1, GBP7, AMBP, TMEM176A, MFSD2A, SLCO1B1, CYP4F2, AVPR1A, PHYHD1, ORM1, N4BP2L1, PRSS8, CLRN3, CH25H, CFB, APBB1IP, F12, ALPL, HMGCS2, IL4R, C1R, GNMT, C1S, ADCY1, AKR1D1, PIK3C2G, TMPRSS2, SDSL, AKNA, ANGPTL3, PIGR, GLS2, RBP1, C8B, VTN, ACY3, TSC22D3, PLG, ALDH8A1, HLA-DQA2, KDM8, SLC39A14, HS3ST3B1, SERPINA3, BATF, FAAH2, ANG, SERPINA4, CYP2A7, HSD17B6, LDLR, AFM, SERPINA11, CP, C1RL, CDA, EFHD1, ABAT, SERPINF1, GJB2, PNP, BST2, ACAT1, ADRA1A, PXDC1, PON3, CYP2C8, FBP1, SLC25A18, ALDOB, SERPINC1, CREB3L3, GYS2, TFR2, NR0B2, ALDH1B1, TF, TTR, RCAN1, ATF5, LURAP1L, XCL2, TDO2, F11, TRIM15, KLKB1, PAPSS2, PHLDA3, SLC1A1, NAMPT, SERPINA6, GLYATL1, RALGDS, PER1, NCALD, TST, RASGEF1B, HSD11B1, SAA2, SERPINA5, SPP2, UGP2, IFITM3, PTMS, ITIH1, BCL3, PLK3, DNAJC12, SDC4, C6, CYP2D6, APOC1, FES, CBS, G0S2

Column: pone.0296454.s002.xlsx-8_Normal_premalignant_modules-N1
Genes (121): GYS2, CYP39A1, USH2A, GHR, SRD5A1, F13B, ADH6, TTPA, AQP9, SLC17A2, GLUD1, PRG4, LCAT, F9, ALDH6A1, CYP2C9, AR, CYP2E1, DMGDH, RANBP3L, CLEC1B, AADAT, CYP4A11, SLC10A1, BBOX1, SORD, EPHX2, SLC22A1, SLC38A4, DSG1, F11, GBP7, MME, SLC47A1, HSD17B13, AGXT2, CNDP1, GLYAT, SLCO1B3, DGAT2, CMBL, ESR1, ZG16, ADRA1A, IDO2, APOH, SULT1E1, ADH1A, ADH1B, ADCY10, HPX, ACSM2B, DPP4, ALDOB, BKGD, BDH1, KCNJ3, SLC22A9, CYP2C8, EXPH5, BHMT2, SULT2A1, DDC, PHYH, RGN, CES1, PXMP2, HSD11B1, PSAT1, HAO2, NADK2, SC5D, BCHE, KLKB1, UPB1, FOLH1, SLCO1B1, ADH1C, DHRS2, IYD, SERPINC1, TTR, ENHO, ACSM3, TMEM220, SLC2A2, HSD17B6, CYP3A4, CAT, DHFR, CYP1A2, GSTA1, AKR1C4, ALDH2, PON3, PON1, DPYS, LGSN, ALB, TRPM8, ABAT, DNMT3L, PGRMC1, SRD5A2, IL13RA2, UGT2B4, SHMT1, UGT2B7, HAO1, CNGA1, ANXA10, GLYATL1, ECHS1, ADH4, CYP3A43, PBLD, ANO1, GATM, PDE11A, SERPINA5, AKR1D1

Column: pone.0296454.s002.xlsx-8_Normal_premalignant_modules-N2
Genes (113): SEC14L2, AZGP1, ABCG2, WDR72, ABCC9, FDPS, SCG5, AQP7, CA2, HPRT1, PID1, SMO, MLXIPL, ADCY1, SAT2, NECAB2, FMO5, TMEM14A, SMLR1, PROZ, CFHR2, SLC27A5, MAT1A, APOF, GSTA2, N4BP2L1, PCK2, EBP, OXER1, PHGDH, RAD54L2, MTHFD2L, BCO2, ECHDC2, DCAF11, ASB9, GCDH, TMEM97, VSNL1, PNP, CFHR1, IGF2, GSTZ1, KBTBD11, XDH, GCAT, DCXR, CYP1A1, CACNA1H, EPB41L4B, TENM1, CBS, NR1I2, GOT2, PPP1R1A, CYP4F12, CFHR3, CUX2, CYP2B6, LIPC, CFHR4, TTC36, ACSM2A, CYP27A1, BHMT, C6, AOX1, HSD17B7, SPP2, CFHR5, SLC6A1, MYRIP, SHD, LSS, ALDH1L1, TDO2, DHRS1, SARDH, IL1RAP, HAAO, CPEB3, CECR2, MFAP3L, GLYCTK, ACSM5, CYP4X1, IL27, CYP2C19, FNIP2, KCNN2, LPA, SELENBP1, HLF, ST3GAL6, ETNK2, ALAD, CYP3A5, CLDN14, SLC6A13, SLITRK3, NR1I3, HEPACAM, HOGA1, DNAJC12, ACOX2, ACADSB, ARHGEF26, GFRA1, MOGAT2, GNMT, FMO3, SLC25A18, PCOLCE2
